Gene lists read by software from the paper's tables and supplementary files (Rummagene). Names were converted to human gene symbols, whatever the organism studied; row order is not kept.

Genes (193): ACTG1, ADAM9, AGO2, AHNAK, AKAP12, ANGPTL4, ANXA2, ANXA3, APLP2, AREG, ARHGAP5, ARL8A, ARLN, ATP1B1, ATP6V0B, ATP6V0E1, B2M, BACH1, BAG1, BIRC3, BMAL2, BNIP3L, BRI3, BZW1, CAMK2N1, CARHSP1, CAV1, CCNI, CD164, CD2AP, CD55, CDA, CDCP1, CDKN2D, CEACAM5, CEACAM6, CLDN4, CLDN7, CLDND1, COX7A2, COXFA4L3, CSTB, CYP3A5, DHRS9, DUSP5, DYNLRB1, EFHD2, EGLN3, EIF1, EIF4A2, ELF3, EMP3, EPHA2, ERO1A, ERRFI1, EZR, F3, FAM3C, FLNA, FLNB, FNDC3B, FOXO3, FTH1, GALNT3, GAPDH, GPRC5A, GPX4, H1-2, H2AC6, H2BC5, HDAC9, HILPDA, HLA-B, HLA-C, HLA-E, IFNGR2, IL1RAP, IRS2, ITCH, ITGA2, ITGB1, ITGB8, ITPRID2, KCNK1, KDM3A, KLF3, KLF6, KLHL24, KRT10, KRT19, KRT23, KRT7, KTN1, LAMB3, LDHA, LGALS1, LGALS3, LMO7, LRRC8A, MAFK, MAL2, MARCKS, MET, MIF, MPRIP, MRPS6, MSMO1, MTPN, MXD1, MXI1, MYL12A, MYL6, MYO6, NDRG1, NIBAN2, NMU, NPEPPS, OCLN, OPTN, P4HA1, PAK2, PERP, PGK1, PICALM, PLAUR, PLOD2, PNRC1, POLD4, PPP2R2A, PRRG4, PRSS22, PRSS3, PTTG1IP, RAB11FIP1, RAC1, RALBP1, RASA2, RBCK1, RDH10, REEP3, RHOA, RHPN2, RIOK3, RND3, RPS27, RRAS, S100A10, S100A14, S100A6, S100P, SAT1, SBDS, SDC4, SDCBP2, SDR16C5, SEMA4B, SERINC2, SH3BGRL3, SKAP2, SLC2A1, SLC38A2, SLC5A3, SLK, SMAD3, SNX9, SOD2, SQSTM1, SRI, ST14, STS, SUN1, TAX1BP1, TFPI, TIMP2, TINAGL1, TMBIM1, TMEM123, TMEM50A, TMEM59, TMSB10, TMSB4X, TNIP1, TPT1, TSC22D1, TXNIP, UBC, UBE2B, UBE2H, VEGFA, WDR45B, WFDC3, YPEL3, YWHAZ
Column: 13046_2026_3668_MOESM1_ESM.xlsx-SData_1-Unnamed_37

Genes (193): ACTB, ACTG1, AHNAK, AKAP12, ANXA3, AREG, ARF4, ARHGAP5, ARLN, ARRDC4, B2M, BHLHE40, BIRC3, BNIP3L, BZW1, CAPZB, CAV1, CCNI, CD164, CD2AP, CD55, CD59, CD63, CDA, CDCP1, CDKN1A, CEACAM5, CEACAM6, CLDN12, CLDN18, CLDN7, COL17A1, COX7A2, COXFA4L3, CSTB, DHRS9, DST, DSTN, DUSP5, DYNLRB1, EGLN3, EIF1, EIF4A2, ELF3, ELOB, EMP3, EPHA2, EPS8, ERO1A, ERRFI1, EZR, FAM3C, FEM1C, FGD6, FHL2, FLNB, FOXO3, FTH1, GABARAPL2, GNA13, GPRC5A, GPX4, GRB10, GULP1, H1-2, H2BC5, HECA, HLA-A, HLA-B, HLA-C, HLA-G, IL32, IRS2, ISG20, ITGA2, ITGB1, ITPRID2, JAK1, JUND, JUP, KCMF1, KCNK1, KLF3, KLF6, KRAS, KTN1, LAMB3, LAMC2, LDHA, LGALS1, LMO7, LPIN2, MAFK, MAL2, MAP1LC3B, MARCKS, MBNL2, MIF, MORF4L1, MPZL3, MRPS6, MSMO1, MXD1, MYL12A, MYL6, MYO6, NDRG1, NPC1, NPEPPS, NUP58, OCLN, OPTN, P4HA1, PERP, PICALM, PITX1, PLAUR, PLEK2, PMEPA1, PNRC1, POLR2A, PPP1CB, PPP2R2A, PRSS3, PTPRR, RAB11FIP1, RAB32, RAC1, RALBP1, RBCK1, REEP3, RFLNA, RHOA, RIOK3, RMND5A, RND3, RNF103, RRAS, S100A10, S100A14, S100A6, S100P, SAT1, SDC4, SDCBP2, SDR16C5, SEC61G, SELENOK, SERF2, SERINC1, SH3BGRL3, SH3BP2, SLC2A1, SLC38A2, SLK, SNX9, SOD2, SPAG9, SPINK1, SPIRE1, SPTBN1, SQSTM1, SRI, ST14, STX3, SWAP70, TAX1BP1, TIMP2, TINAGL1, TJP1, TM4SF1, TMBIM1, TMEM265, TMSB10, TMSB4X, TP53INP2, TPM4, TPT1, TSPAN3, TXNIP, TXNRD1, UBC, UBE2B, UBE2D1, UBE2H, UGCG, VDAC2, VEGFA, WDR45B, WFDC3, YPEL3, YWHAZ, ZFAND3
Column: 13046_2026_3668_MOESM1_ESM.xlsx-SData_1-Unnamed_38

Genes (193): ACTB, ACTG1, ADAM9, AGO2, AIP, ANG, AP3S1, APP, ARL8B, ARLN, ATP1B1, ATP6V0E1, B2M, B3GNT5, BCL3, BHLHE40, BIRC3, BMAL2, BNIP3L, BRI3, CAMK2N1, CARHSP1, CAV1, CCND1, CCNI, CD164, CD59, CD99, CDA, CDCP1, CDV3, CEACAM5, CEACAM6, CENPQ, COX7A2, CSTB, CTTN, DCP2, DSG2, DUSP10, DUSP5, DYNLRB1, EGLN3, EIF1, EIF1B, EIF4A2, ELF3, EMP3, ENO2, EPHA2, ERO1A, ERRFI1, FAM3C, FBXO33, FTH1, FTL, GAPDH, GNA13, GNAS, GNG5, GPRC5A, GULP1, H1-2, H2AC6, H2BC5, HES4, HILPDA, HLA-C, HLA-G, HNRNPC, IGFBP6, IL1RAP, IRS2, ISCA1, ITGB1, KCNK1, KDM3A, KLF6, KRT10, LAMC2, LAMP2, LDHA, LGALS1, LMO7, MAL2, MAP1LC3B, MARCKS, MED10, MET, MGAT4B, MIF, MPZL3, MRPS6, MSMO1, MT-ND2, MT-ND6, MTPN, MUC20, MXD1, MXI1, MYL6, MYO6, NCK2, NDRG1, NECAP2, NPC2, NPEPPS, NRN1, OPTN, OSER1, P4HA1, PAPOLA, PERP, PGK1, PGM2L1, PIM1, PIM3, PLAUR, PLEK2, PLOD2, PNRC1, POLR1D, PPDPF, PPP2R2A, PRRG4, PTBP3, PTMA, PTPRK, RAB40B, RAC1, RAD21, RALBP1, REEP3, RELA, RELB, RHEB, RIOK3, RMND5A, RNASE4, RNASEK, RNF103, RNF141, RNMT, RPL11, RPL22L1, RPL24, RPL35A, RPS11, RPS20, RPS27, RRAS, S100A10, SAT1, SBDS, SCD, SDC4, SEM1, SERF2, SERINC1, SLC2A1, SLC5A3, SMAD3, SNX3, SPOPL, SQSTM1, SRRM1, ST14, STX3, SUMO3, SUN1, SVIP, TFF3, TIMP2, TINAGL1, TM4SF1, TMEM123, TMEM158, TMEM165, TMEM265, TMEM59, TMSB10, TMSB4X, TNIP1, TPP1, TPT1, TUFT1, UBC, UBE2B, UBE2H, VDAC2, WDR45B, WFDC3, YBX3
Column: 13046_2026_3668_MOESM1_ESM.xlsx-SData_1-Unnamed_39

Genes (196): ABHD2, ADGRF1, ALCAM, ANG, ANXA1, ARF4, ARPC1B, ATF4, ATP6V0C, B2M, BZW1, CALM2, CALR, CAMK2N1, CANX, CAPN2, CCDC107, CCPG1, CD164, CD24, CD2AP, CD59, CD63, CDA, CEACAM5, CEACAM6, CIB1, CLDN7, CLIC5, CLTA, CLTB, COL17A1, COXFA4L3, CREB3, CST3, CST6, CSTB, CTSA, CTSD, DBI, DDX5, DHRS3, DHRS9, DNM2, DSTN, DYNLT1, EBP, EIF2S2, ELF3, ELOB, EPS8, ERO1A, EZR, FAM3C, FDFT1, FDPS, FGFBP1, FNDC3B, FTH1, FUT3, FXYD3, GABARAPL2, GALNT3, GALNT5, GCNT3, GFPT1, GNE, GPX4, GRN, GULP1, H1-0, H3-3B, HERPUD1, HLA-A, HLA-B, HLA-C, HLA-E, HMGA1, HSP90B1, HSPA5, ID1, IFI27, IGFBP1, IGFBP3, ITGB1, KLF2, KRT19, KRT7, KRT80, LAMB3, LAMC2, LCN2, LDHA, LEMD1, LGALS3, LMO7, LSR, LY6E, MAL2, MAP1LC3B, MARCKS, MET, MGLL, MMP1, MMP7, MRPS6, MSMO1, MUC1, MUC20, MVP, MXRA5, MYDGF, MYL12A, MYL12B, MYL6, NDRG1, NMU, NUDT4, NUPR1, OAZ1, P4HB, PDLIM4, PERP, PGK1, PINK1, PKM, PLAAT3, PLAC8, PLAT, POLB, POLD4, PPP1CB, PSCA, PTTG1IP, RABAC1, RAC1, RALBP1, RBCK1, RBP1, REEP3, RIOK3, RPL36AL, RRBP1, S100A11, S100A13, S100A14, S100A4, S100A6, S100P, SARAF, SAT1, SCD, SDCBP2, SEC61G, SEL1L, SERINC2, SERPINA1, SH3BGRL3, SLC3A2, SLC5A3, SLPI, SMCHD1, SPINK1, SPINT1, SPINT2, SQLE, STEAP4, STS, TACSTD2, TAPBP, TFF2, TFF3, TFPI, TIMP1, TIMP2, TINAGL1, TMBIM1, TMBIM6, TMEM127, TMPRSS4, TMSB10, TMSB4X, TNFRSF21, TPT1, TRIM8, TSC22D1, TSPAN1, TSPO, TXNIP, UBC, UBE2B, UBL3, VAMP8, VEGFA, WFDC2, ZG16B
Column: 13046_2026_3668_MOESM1_ESM.xlsx-SData_1-Unnamed_40

Genes (194): ABHD2, ACSL5, ACTB, ACTG1, AHNAK2, AKAP12, ALCAM, ANXA2, APLP2, APOL1, ARLN, ATP13A2, ATP2B4, B3GALT5, B4GALNT3, BHLHE40, BLVRB, BMP2, CAMK2N1, CAP1, CCND1, CCNI, CD164, CD55, CD59, CDA, CDCP1, CEACAM5, CEACAM6, CEBPB, CEMIP, CFDP1, CIB1, CLIC3, CLIC4, CNTROB, COL17A1, COXFA4L3, CRISPLD2, CSNK1E, CSTB, CYB5B, CYP3A5, CYP51A1, DCBLD2, DERA, DHRS9, DKK1, DUSP5, ECM1, EFHD2, EGLN3, EMP1, ENO1, EPHB6, EPS8, ERO1A, ESYT2, ETS1, F3, FAM3C, FLNA, FTH1, GALNT5, GCNT3, GJB2, GPRC5A, GULP1, HMGA1, HMGCS1, HPCAL1, IDS, IGFBP1, IGFBP6, INSIG1, INSR, ISG15, ISG20, ITGA2, ITGB1, ITGB8, KCNK1, KIAA0040, KIF3C, KLF6, KLK10, KLK11, KLK7, KLK8, KRT19, KRT23, KRT7, LAMB3, LAMC2, LDHA, LGALS1, LMO7, LPIN2, MAP4K4, MIF, MMP1, MRPS6, MSMO1, MST1R, MUC4, MYDGF, MYH14, MYL12A, MYL6, NDRG1, NUDT4, P4HA1, PEDS1, PGK1, PHLDA1, PHLDA2, PIP4K2C, PITX1, PKM, PLAU, PLAUR, PLS1, PMEPA1, POLD4, POU2F3, PRSS3, PSCA, PTTG1IP, QSOX1, RAB3B, RBP1, RDH10, REEP3, RHOC, RHOF, RNASET2, RRBP1, RTN4, S100A10, S100A11, S100A13, S100A14, S100A16, S100A4, S100A6, S100P, SCD, SCEL, SDCBP2, SDR16C5, SEC61B, SEC61G, SH3BGRL3, SLC2A1, SLC5A3, SLC6A8, SLCO4A1, SLPI, SMAD3, SOX21, SPINK1, SPINT1, SPNS2, SPRR1B, SQLE, SQSTM1, ST14, ST3GAL1, TFCP2L1, TFF1, TFF3, TGFB1, TIMP2, TMBIM1, TMEM154, TMEM158, TMSB10, TMSB4X, TP53INP2, TPI1, TPT1, TRIB1, TRIB3, TSPAN5, TSPO, TXNRD1, VEGFA, VIL1, VSIR, WFDC3, WNT7B, YEATS2, YWHAZ, ZFP36L1
Column: 13046_2026_3668_MOESM1_ESM.xlsx-SData_1-Unnamed_41

Genes (195): ABCC3, ABHD2, ACTN4, ADGRF1, AHNAK, AHNAK2, AHR, AKAP13, ALDOB, AMIGO2, ANKRD36C, ANXA10, ANXA2, ARRDC3, ASPH, ATP1B1, ATP2B4, B3GALT5, BCL2L1, BHLHE40, C1orf116, C6orf132, CAPN2, CCNG2, CD164, CD55, CD59, CDA, CDCP1, CDH1, CDKN2B, CEACAM1, CEACAM5, CEACAM6, CEMIP, CFLAR, CLDN4, COL17A1, COXFA4L3, CSTB, CTNNA1, CTNNB1, CTSD, CTSL, CYP3A5, CYP4F3, DAPK1, DHRS9, DKK1, DSG2, DST, DUOX2, DUSP10, DUSP6, EDEM3, EEIG1, EGLN3, EHD1, EMP1, EPHA2, EPS8, EPS8L1, ERBB3, EREG, ERO1A, F11R, F3, FA2H, FAM107B, FAM3C, FGD6, FLNB, FNDC3B, FRMD8, FXYD3, GABRE, GALNT5, GCNT3, GEM, GLS, GNE, GPRC5A, HMGA1, HSPA5, IGFBP1, ITGA2, ITGA3, ITGA6, ITGB1, ITGB4, ITGB8, ITPRID2, JCAD, JUP, KCNK1, KLF5, KLF6, KRT19, KRT23, KRT7, LAMA3, LAMB3, LAMC2, LDHA, LDLR, LIF, LMNA, LMO7, LRRFIP1, MACC1, MAL2, MALL, MET, MFSD6, MISP, MUC17, NDRG1, NIBAN2, NR4A1, NR4A2, PAG1, PCDH1, PERP, PGK1, PITX1, PKM, PLEC, PMEPA1, PPP1R15B, PRDM1, PRDX1, PTPRH, PTTG1IP, QSOX1, RAPGEFL1, RBM47, RDH10, RHOF, RND3, S100A11, S100A13, S100A14, S100A16, S100A4, S100A6, SAT1, SAV1, SCD, SCNN1A, SDCBP2, SDR16C5, SEMA4B, SEPTIN9, SFN, SGMS2, SH3BGRL3, SLC16A3, SLC20A1, SLC2A1, SLC38A2, SLC7A11, SLC7A5, SLK, SMAD3, SMIM14, SPINT1, SPTBN1, SQSTM1, ST14, ST3GAL1, STS, SUN1, SYNGR2, TACSTD2, TCN1, TFF1, TFF2, TFF3, TGFB2, TIMP2, TM4SF1, TMBIM1, TMBIM6, TMEM120B, TMEM165, TMPRSS4, TMSB10, TNFRSF21, TRIM25, TSPAN1, TUT7, TXN, TXNRD1, UGCG, VNN1
Column: 13046_2026_3668_MOESM1_ESM.xlsx-SData_1-Unnamed_42

Genes (195): ABHD17C, ABHD2, ACHE, ACSL3, ACSS2, ADAM9, ADM, AGO2, AKAP12, ANGPTL4, ARLN, ARRDC3, ATP10B, ATP1B1, B3GALT5, BCL10, BHLHE40, BMP2, BNIP3L, BTG1, BTG2, BZW1, CAMK2N1, CARHSP1, CCNG2, CD164, CD55, CD59, CD82, CDC50B, CDCP1, CDKN1A, CEACAM1, CEACAM5, CEACAM6, CEACAM7, CEMIP, CFDP1, COL17A1, CXCL17, CYP3A5, CYP51A1, DHRS9, DSG2, DST, DUSP6, EFNA1, EGLN3, EIF4A2, EPHA2, EPS8, ERBB3, ERO1A, ERRFI1, ETS1, F11R, F2RL1, FAM13A, FAM3C, FBXO32, FDPS, FGD6, FNDC3B, FOSL2, FOXO3, FTH1, GALNT5, GCNT3, GNE, GPRC5A, GPRC5C, HK2, HLA-A, HLA-C, HLA-E, HPCAL1, IDS, IGFBP3, IL1RN, IL2RG, INSIG1, INSR, ITGA1, ITGA2, ITGA6, ITGB1, ITGB4, JAG1, JUP, KDM3A, KLF6, LAMB3, LAMC2, LDHA, LDLR, LGALS1, LIFR, LIPH, LMO7, LPIN1, LRP10, LRRC8A, MALL, MAP1LC3B, MET, MIDN, MPZL3, MSMO1, MUC13, MUC16, MUC17, MUC5AC, MXD1, MYO15B, MYO6, NDRG1, NIBAN2, NUDT4, OSMR, P4HB, PAG1, PARD6B, PCDH1, PDZK1IP1, PGK1, PIM3, PITX1, PLEC, PLOD2, PPP1CB, PRSS3, PRSS8, PTPRH, PTPRR, PTTG1IP, QSOX1, RAB3B, RDH10, RESF1, RHOC, RIOK3, RND1, RNF128, S100A13, S100A14, S100A16, S100A4, S100P, SAV1, SCD, SCNN1A, SDCBP2, SDR16C5, SEMA3B, SEMA4B, SERPINE2, SH3BGRL3, SLC16A3, SLC2A1, SLC38A2, SLC40A1, SLC5A3, SLC6A8, SLC9A1, SLCO4A1, SNX18, SNX9, SOX4, SPINK1, SPINT1, SPRR1B, SQLE, ST3GAL1, STARD4, TENT5A, TFF1, TFF3, TGM2, TIMP2, TINAGL1, TM4SF1, TMBIM1, TMC5, TMEM184B, TMEM45B, TMPRSS2, TMPRSS4, TMSB10, TP53INP2, UGCG, WBP2, WDR1, WSB1, YWHAZ, ZMYND8
Column: 13046_2026_3668_MOESM1_ESM.xlsx-SData_1-Unnamed_43

Genes (190): ACTN4, ADGRF1, AHCY, AHNAK2, APLP2, APP, ARFGAP3, ARLN, ARRDC2, ASS1, ATG14, ATP6V0E1, B2M, BCAT1, BCL2L1, BNIP3L, C19orf33, CALM2, CARHSP1, CAST, CD164, CD47, CD55, CD59, CDA, CDCP1, CDKN1A, CDKN2A, CEACAM5, CEACAM6, CFLAR, CHMP2B, CIB1, CLDN7, CLEC2B, CLIC5, CLTB, CLU, COXFA4L3, CSTB, DENND2C, DHRS9, DSG2, DUOXA2, DUSP5, DYNLRB1, ECM1, EGLN3, EPS8, EPS8L1, ERO1A, EZR, F3, FAM107B, FAM25A, FAM3C, FBXO32, FGD6, FHL2, FNDC3B, FOXQ1, FTH1, FTL, GABARAPL2, GALNT5, GLUL, GPRC5A, GPX4, GULP1, H2AJ, HEBP2, HLA-A, HLA-B, HLA-C, HLA-E, HMGA1, HS3ST1, IGFBP3, IGFL1, ITCH, ITGA2, ITGB1, ITGB8, ITPRID2, JUP, KCNK1, KISS1, KLF5, KLK10, KRT23, KRT7, LAMA4, LAMB3, LDHA, LGALS3, LIPH, LITAF, LMO7, LRRC8A, MACC1, MAL2, MET, MRPL33, MRPS6, MUC16, MUC20, MXD1, MYL12A, MYO6, NAPG, NDFIP1, NDRG1, NIBAN2, NUDT4, OAZ1, OCLN, P4HA1, PARD6B, PDLIM4, PDLIM5, PDP1, PERP, PGK1, PICALM, PLAT, PLAU, PLAUR, PMEPA1, PRDM1, PTTG1IP, RAB11FIP1, RAI14, RDH10, REEP3, RELB, RHPN2, RIOK3, RMND5A, RND3, RNF103, S100A11, SACK1A, SAT1, SCEL, SEC14L1, SEMA3C, SERINC2, SESTD1, SLC20A2, SLC5A3, SLCO4A1, SMAD3, SNX9, SPINT1, SPINT2, SPNS2, SPRR1B, SQSTM1, SRPX2, ST14, STK39, STS, SUN1, TACSTD2, TFF2, TFPI, TGM2, TIMP2, TIMP3, TINAGL1, TJP2, TM4SF1, TMBIM1, TMCC3, TMEM158, TMEM165, TMPRSS4, TMSB10, TMSB4X, TNFRSF21, TP53INP2, TPM4, TTC9, UBC, UBE2B, UBE2D1, UBE2H, UBL3, WFDC3, YBX3
Column: 13046_2026_3668_MOESM1_ESM.xlsx-SData_1-Unnamed_44

Genes (193): ABHD3, ACHE, ADM, ALCAM, ANKRD12, ANTXR2, APOL1, APP, ARFGAP3, ARL8B, ARLN, ARRDC3, ATP6V0C, ATP6V0E1, AZGP1, B2M, B3GALT5, BLVRB, BRI3, BTG1, BZW1, CAMK2N1, CAP1, CAST, CBLB, CCNI, CD164, CD55, CDCP1, CDKN1A, CDKN2D, CEACAM5, CEACAM6, CIB1, CLDN12, CLDN18, CLDN7, COL17A1, COQ10B, COXFA4L2, COXFA4L3, CSNK1E, CSTB, CTSD, CXCR4, CYP3A5, DDIT4, DHRS9, DIAPH1, DNAJB9, DSG2, DST, DUOX2, DUOXA2, DUSP5, DYNLRB1, EFNA1, EGLN3, EIF1, EIF4A2, ELF3, ENO2, EPHA2, EPS8L1, ERO1A, F3, FA2H, FAM13A, FAM3C, FAXDC2, FBXO32, FER1L6, FOSL2, FTH1, FTL, GABARAPL2, GULP1, H1-0, HILPDA, HK2, HLA-A, HLA-B, HLA-C, HLA-E, IL1RAP, INSR, ITGA2, ITGB1, JOSD1, KCNK1, KLF4, KLF6, LAMB3, LAMC2, LDHA, LGALS1, LGALS3, LMO7, LSR, MAD1L1, MAP1LC3A, MAP3K2, MBP, MIB1, MICU1, MRPS6, MT1X, MUC16, MUC17, MXD1, MXI1, MYL12A, NDRG1, NHERF2, OCLN, P4HA1, P4HA2, PAG1, PCDH1, PDGFB, PDLIM5, PGK1, PICALM, PIM3, PIP, PITX1, PLAUR, PLEC, PLEK2, PNRC1, POLD4, PRSS3, PRSS8, PSAP, PTPRH, QSOX1, RAB3B, RALBP1, RBCK1, RDH10, REEP3, RHOC, RIOK3, RMND5A, RNF103, RNF149, RPL36AL, S100P, SDCBP2, SDR16C5, SEC61G, SH3BGRL3, SLC16A3, SLC2A1, SLC50A1, SLC5A3, SLC6A8, SLCO4A1, SLK, SMAD3, SMIM14, SPAG9, SPINK1, SPINT2, SPNS2, SQSTM1, ST3GAL1, STS, SUN1, SUN2, TFF1, TIMP2, TMBIM1, TMEM106B, TMEM65, TMPRSS2, TMPRSS4, TMSB4X, TP53INP2, TPBG, TSC22D1, TSPAN13, TSPAN3, TUBB2A, UBE2B, UBE2H, USP53, VEGFA, WDR45B, YPEL3, YWHAZ, ZMYND8, ZNF292
Column: 13046_2026_3668_MOESM1_ESM.xlsx-SData_1-Unnamed_45

Genes (194): ABCC10, ADAM9, AHNAK, AKAP12, AKAP13, ANKRD12, APLP2, APOL1, APP, ARLN, ASS1, ATP13A3, ATP1B1, AUH, B3GALT5, BAIAP2L1, BCAS1, BHLHE40, BNIP3L, BRI3, CAMK2N1, CANX, CCN2, CCNI, CD164, CD2AP, CD55, CDA, CDCP1, CDH1, CDKN1A, CDKN2B, CDYL, CEACAM5, CEACAM6, CGN, CLDN18, CLDN23, CLDN4, COX6B2, CPD, CREBRF, CRIM1, CSDE1, CSTB, CTNND1, CXADR, CXCL16, DNAJB9, DSG2, DSP, DST, DYNLRB1, EGLN3, EIF4A2, ELF3, EMP1, ERO1A, EZR, F11R, FAM3C, FER1L6, FHL2, FLNB, FNDC3B, FSTL3, FTH1, GALNT3, GFPT1, GPRC5A, GRAMD2B, GSN, H1-2, HERPUD1, HLA-A, HLA-B, HLA-C, HLA-E, HOOK3, HSPA5, IDS, IGF2BP2, IGFBP3, IL10RB, INAVA, INHBB, INSR, IRS2, ITGB1, ITGB8, ITPRID2, JUND, JUP, KLF3, KLF5, KRT20, KTN1, LAMB3, LDHA, LIPH, LMO7, LPIN2, MACC1, MACF1, MAL2, MAP1LC3B, MARCKS, MET, MINDY2, MT-ND2, MTUS1, MUC17, MXD1, MYH14, MYH9, MYO6, NDRG1, NPC1, NPEPPS, OPTN, P4HA1, P4HA2, PARD6B, PDGFA, PDLIM4, PERP, PFKFB2, PKN2, PLAAT2, PLOD2, PNISR, PNRC1, PPP1CB, PRRG4, PTBP3, PTPRR, PTTG1IP, QSOX1, RAB11FIP1, RAP1B, RASSF5, RBSN, RDH10, REEP3, RIOK3, RND3, RNF103, RNF141, S100P, SAA1, SAV1, SEL1L, SELENOK, SERINC2, SERINC3, SESTD1, SHROOM3, SLC2A1, SLC5A3, SLK, SNX9, SORL1, SPAG9, SPINT1, SPTBN1, SQSTM1, SUN1, SYNJ2, SYTL4, TACC1, TACSTD2, TEAD1, TIMP2, TINAGL1, TM4SF5, TMBIM1, TMEM120B, TMEM123, TMEM59, TMPRSS3, TMSB4X, TSPAN3, TUFT1, TXNIP, UBE2B, UBE2H, UGCG, VEGFA, WBP2, WDR45B, YPEL3, YWHAZ, ZFP36L1, ZNF292
Column: 13046_2026_3668_MOESM1_ESM.xlsx-SData_1-Unnamed_46

Genes (194): ABHD2, ACTB, ACTN4, ADAM9, ADGRF1, ADIRF, AHNAK, ALDH1A3, ALOX5, ALPG, ALPP, AMOTL2, ANKRD36C, APLP2, ARFGEF1, ARHGAP23, ARHGDIB, ASS1, B4GALT5, BAG1, BBLN, BCAS1, BCAT1, BIRC3, BTBD16, CAMK2N1, CAV1, CAV2, CCK, CD2AP, CD82, CDC42SE2, CEACAM5, CEACAM6, CHAC1, CHPF, CITED4, CLIC5, CNGA1, COX17, COXFA4L3, CRABP2, CRCT1, CTSB, CYB5B, CYP24A1, DAPP1, DDX5, DHRS3, DHRS9, EIF2S2, EMP1, EPS8L1, ERBIN, ERP27, EZR, F11R, F3, FAM20B, FAM3C, FHL2, FLNB, FMR1, FNDC3B, GABRP, GADD45B, GALNT5, GATA3, GDA, GLUL, H2AJ, HERC5, HLA-A, HPGD, IGFBP3, IGFBP5, IL1RN, INPP4B, IREB2, ITGA2, ITGB1, ITGB8, ITPRID2, KL, KRT13, KRT18, KRT23, KRT4, KRT7, LAMB3, LCN2, LITAF, LMO7, LOXL4, LYPD2, MACC1, MACF1, MAL2, MALL, MAP6, MARCKS, MBNL2, MEIS2, MET, MGP, MINDY2, MUC1, MUC16, MUC20, MUC4, MYH14, MYH9, MYL6, NFKBIZ, OAS1, PADI1, PARD6B, PDLIM5, PHLDA1, PLAAT3, PLAAT4, PLAC8, PLAT, PLEC, PLK2, PLXNB2, PMEPA1, PTBP3, PTTG1IP, RAB11FIP1, RARRES1, RASSF6, RCAN1, REEP3, REN, RNASE1, RND3, RNF19A, RTKN2, RTN4, S100A11, S100A4, S100A6, S100P, SACK1A, SAMD9, SCEL, SDC4, SEMA3C, SET, SKAP2, SLC14A1, SLC38A2, SLC5A3, SLC6A14, SLPI, SMIM5, SNCG, SON, SORL1, SOX4, SPIN4, SPINK4, SPINT1, ST14, TACSTD2, TEAD1, TES, TFPI2, TGM2, TIMP2, TMBIM1, TMEM123, TMEM47, TMSB10, TMSB4X, TNFAIP2, TNFRSF21, TNNC1, TPM3, TPM4, TRAM1, TRIM16, TSPAN2, TXNIP, UBE2H, UPK1B, WFDC2, WWC1, YWHAB, YWHAZ, ZFAND5, ZFP36L1, ZNF704
Column: 13046_2026_3668_MOESM1_ESM.xlsx-SData_1-Unnamed_47

Genes (192): ACTB, ACTG1, ACTN4, ADGRF1, AHNAK2, AKAP12, ALCAM, ANKRD11, ANXA1, APLP2, AREG, ARF4, ARHGEF2, ARL4C, ARL4D, ARPC2, BBLN, BCAR3, CALU, CAMK2N1, CAP1, CAPN2, CAV2, CBLB, CD55, CD59, CD63, CDA, CDC42EP3, CDCP1, CEACAM5, CEACAM6, CLDN4, COXFA4L3, CSNK1E, CTNNAL1, CTNNB1, CYBA, DCBLD2, DHRS9, DLGAP4, DNTTIP1, DRAP1, DUSP6, DYNLT1, DYSF, EFHD2, EGFR, EMP1, EPHA4, EPHB6, EPS8, EPS8L1, EREG, EZR, F3, FAM3C, FAM89B, FER1L6, FLNA, G0S2, GLUD1, GPR153, GPRC5A, HBEGF, HMGA1, HMGA2, HOPX, HPCAL1, HPGD, HSPA5, IL33R, IRAK2, ISG20, ITCH, ITGA2, ITGB1, ITPRID2, ITPRIPL2, JARID2, KCNK6, KDELR2, KLF5, KLK10, KLK7, KRT17, KRT19, KRT23, KRT7, LAMB3, LMO7, LPIN2, LRRC8A, LTBP3, LYPLA1, MAB21L4, MACC1, MBNL2, MBOAT2, MET, MPRIP, MRPS10, MUC5AC, MYEOV, MYL12A, NAMPT, NDUFV2, NECTIN4, NET1, NHERF2, NIBAN2, NPC1, NRP2, NT5C2, NT5E, OGDH, OSBP2, PADI1, PDLIM7, PHLDA1, PITX1, PKIB, PLAT, PLAU, PLEC, PMEPA1, POLD4, PPL, PRSS22, PRSS3, PTGES, PTK2B, PTPRH, PTTG1IP, RAB11FIP1, RAPGEF3, RASA1, RBCK1, RCOR1, RDH10, RDX, REEP3, RESF1, RRAS, RTN4, S100A11, S100A13, S100A14, S100A16, S100A4, S100A6, SACK1A, SCEL, SEMA3C, SERINC2, SERPINE1, SESN2, SH3BGRL3, SKAP2, SLC38A2, SLCO3A1, SLK, SLMAP, SLPI, SNX9, SOD2, SORBS1, SOX4, SPINT2, SPNS2, ST3GAL1, STK17A, STS, SULT2B1, TAX1BP1, TFF2, TFPI, TGM2, THBD, TINAGL1, TMBIM1, TMPRSS4, TMSB4X, TNFRSF12A, TOP1, TPM4, TRIP10, TXNIP, UBA6, UCK1, UVSSA, ZFAND5
Column: 13046_2026_3668_MOESM1_ESM.xlsx-SData_1-Unnamed_48

Genes (194): ACTB, ACTG1, ACTN4, ADAM9, ADGRG6, AHNAK, AHNAK2, AKAP12, AKR1B10, ALDH1A3, ALDOA, ANO1, ANXA2, ANXA3, AP1B1, AREG, ARHGAP29, ARL14, ARPC1B, ARPC2, ASPH, ATF4, AXL, BEAN1, BHLHE41, BIRC3, C12orf75, C1orf116, CALM2, CAP1, CAPNS1, CAVIN1, CCL20, CD58, CD59, CEACAM5, CEACAM6, CFL1, CFLAR, CLIP1, CMTM6, COTL1, COXFA4L3, CSF1, CTNNA1, CTNNAL1, CTSE, CXCL1, CXCL2, CXCL3, CXCL5, CXCL6, CXCL8, CYP3A5, DDIT4, DDX21, DDX5, DKK1, DNAJC10, DPP9, EDN1, EFHD2, EGFR, EIF2S2, EMP1, EMP3, EPHB6, EREG, ERO1A, EZR, F3, FAM3C, FGD6, FGFBP1, FLNA, FLNB, FNDC3B, FYB1, G0S2, G3BP1, GALNT5, GAS2, GPRC5A, GPX4, HMGA1, ICAM1, IDS, IFNGR2, IL1RN, IL32, ITGA2, ITGA3, ITGAV, ITGB1, ITGB8, ITPRID2, JAG1, KLK7, KRT17, KRT18, KRT23, KRT7, KRT8, LAMB3, LAMC2, LARP1, LGALS1, LGALS4, LIMK1, MACF1, MAP2K3, MAP4K4, MBP, MET, MGAT4B, MGLL, MMP7, MORC4, MPRIP, MRTFA, MTHFD2, MTMR10, MYEOV, MYH9, MYL12A, MYL6, MYO1C, MYOF, NAMPT, NFE2L3, NFKB1, NR5A2, ONECUT2, PDCD5, PDLIM5, PDLIM7, PDX1, PFKP, PHLDA2, PIM1, PLAU, PLEC, PMEPA1, PPP1R14B, PSD3, RAB11FIP1, RAC1, RASA3, RRAS, RTN4, S100A2, S100A6, S100P, SCEL, SERINC2, SH3BGRL3, SH3KBP1, SLC16A4, SLC20A2, SLC39A14, SLC3A2, SLC7A11, SLC7A5, SMAD3, SMIM29, SPTBN1, SQSTM1, TAGLN, TAGLN2, TAPBPL, TARS1, TCIM, TES, TFPI2, TINAGL1, TMBIM1, TMC7, TMEM45B, TMSB10, TMSB4X, TNFAIP2, TNFAIP3, TNFRSF10A, TNFRSF12A, TNFRSF21, TOR4A, TPM1, TPM4, UBASH3B, UPP1, VCL, VIL1, VIM, YWHAZ
Column: 13046_2026_3668_MOESM1_ESM.xlsx-SData_1-Unnamed_49

Genes (196): ABCG2, ACTB, ACTG1, ACTN1, ACTN4, ADGRF1, AKAP12, ANKRD33B, ANXA1, ANXA2, ANXA3, ANXA5, AREG, ARHGAP29, ARHGEF2, ARL14, ATF3, B3GNT5, B4GALT5, BCL10, BCL2L1, BCL3, BIRC3, BMAL2, C11orf96, CALM2, CAP1, CAV1, CAV2, CAVIN1, CCL20, CCND1, CD59, CD9, CDCP1, CDKN1A, CEBPB, CFLAR, CGN, CLCF1, CLDN1, CLTB, COTL1, CREB5, CXCL1, CXCL3, CXCL5, CXCL6, CXCL8, DAPP1, DDIT4, DDX21, DDX5, DENND2C, DNTTIP1, DRAP1, DUSP5, ECE1, EFNB2, EGFR, EIF1, EIF4G2, EMP1, EPHA2, EPS8L1, EREG, ERRFI1, EZR, F3, FAM219A, FERMT1, FGD6, FHL2, FLNA, FLNB, FOSL1, FOXC2, FOXO1, G0S2, GADD45A, GADD45B, GCOM1, GJB3, GJB4, GPRC5A, HBEGF, HMGA1, ICAM1, IER3, IL1R2, IL1RN, IL32, ITGA2, ITGB1, JAG1, JCAD, JPT1, KIAA0040, KLF10, KLF6, KRT16, KRT17, KRT18, KRT19, KRT23, KRT7, KRT8, LAMA3, LAMB3, LAMC2, LDLR, LMO7, LRRFIP1, LUZP1, MACC1, MAFF, MAP2K3, MDFI, MET, MTHFD1L, MTHFD2, MXD1, MYL12A, MYL12B, MYOF, NCEH1, NCOA7, NFKBIA, NRP2, OAF, PARD6B, PHLDA1, PHLDA2, PIM1, PLAU, PLAUR, PLEC, PMAIP1, PMEPA1, PPP2R5B, PRDM1, PRELID3B, PRSS22, PSAT1, RAB11FIP1, RAB32, RASSF9, RCAN1, REEP3, RHOF, RND3, RRAD, RTN4, S100A10, S100A11, S100A14, S100A16, SBDS, SDC4, SERPINB1, SERPINB2, SERPINB8, SFN, SGMS2, SH3BGRL3, SH3KBP1, SLC3A2, STK40, TACSTD2, TAGLN, TARS1, TCIM, TICAM1, TM4SF1, TMEM120B, TMEM158, TMEM217, TMEM265, TMSB10, TMSB4X, TNFAIP2, TNFAIP3, TNFRSF10B, TNFRSF12A, TNFRSF18, TNFRSF21, TP53BP2, TPM1, TPM4, TRIB1, TUBB2A, TUBB6, TXNRD1, VCL, WDR1, YWHAZ
Column: 13046_2026_3668_MOESM1_ESM.xlsx-SData_1-Unnamed_50

Genes (195): ACTB, ACTG1, ACTN4, ADAM9, AJUBA, AKAP12, ALDH1A3, AMOTL2, ANKLE2, ANKRD1, ANXA1, ANXA2, ANXA3, APLP2, AREG, ARL4C, ASB1, ASS1, ATF4, ATP1B1, BCL2A1, BCL2L1, BID, BIRC3, BMAL2, BMP1, C1orf116, CAB39, CALM2, CAP1, CAST, CAV1, CAV2, CBX6, CCL20, CCN1, CCND1, CD47, CD9, CDH1, CDKN2A, CLDN1, CLDN4, CLIP4, COXFA4L3, CSF2, CST6, CTH, CTNNAL1, CTSE, CXCL16, CXCL5, CXCL8, DAAM1, DCBLD2, DKK1, DUSP5, ECE1, EFNB2, EIF2S2, EIF4EBP1, EMP3, EREG, EZR, F3, FAM107B, FAM3C, FGD6, FN1, FNDC3B, FOSL1, FSTL3, GALNT5, GPRC5A, GPX4, HSP90AA1, HSPG2, ICAM1, IDS, IL18, IL2RG, IL32, INHBB, IRS2, ISG20, ITGA2, ITGAV, ITGB1, ITGB8, ITGBL1, ITPK1, JUND, KLF6, KLHL20, KLK7, KRT23, KRT7, KRT80, LAMB3, LAMC2, LASP1, LDLR, LIF, LMO7, LOXL4, LRRC8A, LRRN1, MACC1, MACF1, MAL2, MET, MGAT4A, MINDY2, MMD, MYH14, MYH9, MYL12A, MYL6, MYOF, NCEH1, NFKBIA, OPTN, OXTR, PARD6B, PDGFB, PDP1, PERP, PHLDA2, PHLDB2, PIEZO1, PLAC8, PLAU, PLAUR, PMEPA1, PPP2CB, PRICKLE1, PROSER2, PRSS23, PTAFR, PTTG1IP, RAB11FIP1, RAB32, RAC2, REEP3, RELL1, RHOF, RND3, RNF19A, RTN4, S100A10, S100A4, S100A6, SAA1, SAMD4A, SAT1, SAV1, SCEL, SDC4, SEMA3B, SEMA3C, SEMA7A, SH3BGRL3, SLC2A6, SLC35E1, SLC38A2, SLC5A3, SLC7A5, SLCO3A1, SMIM14, SORBS2, SOX4, SPINT1, SPTBN1, STEAP4, TACSTD2, TARS1, TES, TGFB2, THBS1, TJP1, TM4SF1, TMOD3, TMSB10, TMSB4X, TNF, TNFAIP2, TNFAIP3, TNFRSF12A, TPM1, TRIM29, TXNRD1, UBE2G2, UGCG, YWHAZ, ZNF551
Column: 13046_2026_3668_MOESM1_ESM.xlsx-SData_1-Unnamed_51

Genes (187): ABCE1, ABLIM1, ACTB, ACTG1, ACTN4, ADGRG6, AHNAK, AKAP12, AKR1C1, AKR1C2, ALCAM, ALDH3B1, ANXA1, ANXA2, ANXA3, ANXA5, APBB1IP, AREG, ARHGAP21, ARL4C, ATAD2, ATP11A, B4GALT4, BARD1, BATF, BIRC3, BZW1, CAPN2, CAST, CD55, CDK6, CDV3, CEACAM6, CLDN1, CLDN18, CMIP, COL4A4, CSGALNACT2, CTNNA1, CXCL1, CXCL16, CXCL8, CYP51A1, DDX21, DEK, DIAPH1, DKK1, DSG2, DSTN, DUSP5, DUSP8, EEF1A2, EIF3A, EMP1, EREG, EZR, F3, FADS1, FAT1, FGFBP1, FHL2, FLNA, FOSL2, FRAS1, FSTL3, G6PD, GCLC, GCLM, GID4, GLTPD2, GNB5, GPRC5A, GTPBP4, GULP1, HNRNPAB, HNRNPF, HSP90AB1, IDI1, IL32, ING2, INHBB, INPP4B, IQGAP2, IRS2, ISG20, ITGA6, ITGB1, KLF6, KLK10, KLK11, KLK6, KRT10, KRT16, KRT17, KRT19, LAMA3, LAMC2, LIF, LIPH, LMO7, LRPAP1, LRRC58, MACC1, MAL2, MAPKBP1, MAPRE1, MCU, MELK, MSMO1, MT-ATP6, MTCL1, MUC1, MUC13, MUC5B, MUCL3, MYEOV, MYH9, MYL9, MYOF, NCEH1, NFE2L2, NRP2, NUCLEOLIN, OCIAD2, ODC1, PALLD, PARD3, PARD6B, PDLIM5, PHLDA2, PKIB, PLAAT3, PLAC8, PLAU, PLEC, PLEKHA1, PLS1, POLR1B, PPP1R14B, PRKDC, PTGES, RAB6B, RASD1, RDX, RND3, S100A10, S100A13, S100A14, S100A16, S100A6, S100P, SACK1A, SCD, SCEL, SET, SFTA2, SLC44A1, SLC7A1, SLC7A11, SLCO4A1, SLPI, SMOC1, SMS, SPATS2L, SPNS2, SPTBN1, SQLE, SSR3, SYTL4, TACSTD2, TCN1, TIMP2, TIMP3, TM4SF1, TM4SF4, TMEM33, TNFRSF12A, TNFRSF21, TPM4, TTC14, TXNRD1, UHRF1, USP14, YWHAH, YWHAZ, ZBTB38, ZNF367
Column: 13046_2026_3668_MOESM1_ESM.xlsx-SData_1-Unnamed_52

Genes (194): ACTB, ACTG1, ADIRF, AGR2, AGR3, AKAP12, ANXA1, ANXA10, ANXA2, APOE, APRT, AREG, ARL4D, ARPC1B, ATP5MC3, ATP5PO, B2M, BTBD16, CA2, CALML4, CAPG, CBR1, CD55, CD63, CD9, CDA, CDC42EP5, CDK2AP2, CDKN2A, CEACAM5, CEACAM6, CFL1, CHCHD10, CHCHD2, CIB1, CKLF, CLDN7, CLIC1, CLTB, COX5B, COX6A1, COX7A2, CSTB, CYBA, CYSTM1, DAD1, DBI, DHRS9, DNM1, DTD1, ECI1, EIF1, ELOB, EMP1, EMP2, EMP3, EREG, ERO1A, EZR, FGFBP1, FHL2, FKBP11, FLNB, FTH1, FYB1, GAPDH, GCNT3, GCSH, GPX2, GPX4, GSTP1, GTF2H5, GUCY2C, HLA-C, HOXB9, HSBP1, HSD17B2, HSPE1, ID1, IFI27, IL32, ITGB4, JPT1, KLK8, KRT18, KRT19, KRT20, KRT7, KRT8, KRTCAP2, LCN2, LDHA, LGALS1, LGALS3, LGALS4, LMO7, LY6E, LYPD3, MAL2, MAP1LC3B, MAP3K5, MGST1, MIA, MIF, MKRN2OS, MMP28, MPC1, MSLN, MT-CO2, MUC17, MUC5AC, MUCL3, MYDGF, MYL12A, MYL12B, MYL6, NDUFAB1, NDUFB10, NDUFB9, NHP2, NQO1, PADI1, PERP, PFN1, PHLDA2, PKM, PLA2G10, PLAC8, PLAT, PLAUR, POLD4, PPARG, PPIA, PRDX1, PRDX5, PRSS21, PRSS3, PSCA, PSMB1, PSME2, RAC1, RARRES1, REG4, RHOC, RPL29, RPL36AL, RPN2, RPP21, RPS26, RRAD, RRAS, S100A10, S100A11, S100A13, S100A14, S100A16, S100A4, S100A6, S100P, SAA1, SAP18, SDCBP2, SEC61G, SFTA2, SHD, SLC16A5, SLPI, SPAG4, SPCS1, SPINT2, SRI, TCN1, TECR, TFB1M, TFF1, TFF2, TFPI, TIMP1, TM4SF1, TMEM208, TMSB10, TMSB4X, TNFRSF12A, TOMM5, TPI1, TRMT112, TSPAN1, TSPAN8, TSPO, TUFM, TUSC3, TXN, UPK3A, VPS29
Column: 13046_2026_3668_MOESM1_ESM.xlsx-SData_1-Unnamed_53

Genes (198): ACSL5, ACTB, ADIRF, ADRM1, ANGPTL2, ANTKMT, ANXA1, ANXA2, ANXA3, AQP5, ARPC3, ATOX1, ATP5F1E, ATP5MC3, ATP5MF, ATP5MK, ATP5PD, ATP5PF, ATP5PO, ATP6V0B, ATP6V1F, BBLN, BIK, BMP4, BOLA2, BST2, C19orf33, CALM2, CAPG, CAV2, CAVIN3, CCK, CD47, CD55, CD58, CD63, CD9, CDKN2A, CFL1, CHCHD2, CHPF, CLIC1, CNIH4, COL6A1, COPE, COX5A, COX5B, COX6A1, COX6B1, COX7A2, COX7B, COXFA4, CSNK2B, CSTB, CXCL1, CXCL14, CXCL5, CYBA, CYSTM1, DAD1, DCBLD2, DDRGK1, DKK1, DYNLRB1, EDF1, EIF2S2, EIF4EBP1, EMP3, EPHB6, FERMT1, FGF19, FHL2, FXYD5, GAPDH, GCAT, GCHFR, GJB2, GPRC5A, GPX2, GPX4, GSTP1, H2AZ1, H3-3B, HMGA1, HSPE1, ID1, IFI27, IFT25, ISG15, ITGB4, KLK10, KLK6, KLK7, KLK8, KRT17, KRT18, KRT19, KRT23, KRT7, KRT8, KRTCAP2, KRTCAP3, LAMTOR2, LAT, LDHA, LEMD1, LY6E, MCTS1, MDH2, MGST2, MGST3, MIEN1, MIF, MMP1, MRPL33, MRPS21, MTCH2, MTFP1, MYDGF, MYL12A, MYL12B, MYL6, NDUFA1, NDUFA13, NDUFA6, NDUFA7, NDUFAB1, NDUFB2, NDUFC2, NDUFS6, NDUFS8, NDUFV2, NHP2, NOSIP, OCIAD2, ORMDL2, PCBD1, PDLIM4, PFDN2, PFN1, PHLDA2, PKM, PLAAT3, PLP2, POLD4, PON2, PPA1, PPIA, PPP1R14B, PRDX1, PRDX5, PSCA, PSMB3, PTS, RAB25, RBP1, RBX1, RGCC, RNASET2, RNF181, RPS26, RRAS, S100A10, S100A11, S100A13, S100A14, S100A16, S100A4, S100A6, SAT1, SEC61G, SH3BGRL3, SLC3A2, SLC67A1, SNRPB, SNRPG, SSR4, TAGLN2, TCN1, TECR, TFF1, TFF2, TIMM17B, TIMP1, TMEM147, TMEM45B, TMSB10, TMSB4X, TNFRSF12A, TNFRSF6B, TPI1, TSPAN1, TSPAN8, TSPO, TST, UQCR11, UQCRQ, YIF1A
Column: 13046_2026_3668_MOESM1_ESM.xlsx-SData_1-Unnamed_54

Paper: PMC12998334 (part 3 of 6)
